Paper: PMC5916828
Source: Rummagene, which extracts columns of genes from supplementary tables. Genes are given as human symbols even where the study used another organism, and not in the table's order.

Column: 13054_2018_2025_MOESM2_ESM.docx-2-Cytokines
Caption: were the primary cytokines positively and significantly associated with mortality at time point 1 (**2**)  Table S1. Associations between each cytokine level at time point 1 and death during the first 90 days after infection. Table S2. Associations between each cytokine level at time point 2 and death during the first 90 days after infection. Table S3. Method used to calculate Th17, Th1, and Th2 scores. Table S4. Associations between helper T cell scores at time point 2 and death during the first 90 days after S. aureus bacteremia. Table S5. Associations between the change in helper T cell scores per day and death during the first 90 days after S. aureus bacteremia. Table S6. Baseline characteristics of 95 patients with S. aureus bacteremia. Table S7. Comparison of clinical characteristics of 28 patients included (columns 1 and 2) and 67 patients not included (columns 3 and 4) in the flow cytometric analysis. Table S8. Cellular markers early after infection and over the course of the infection among 14 patients who died and 14 patients who survived. (DOCX 50 kb)
Genes (10): IL13, IL17A, IL17F, IL2, IL22, IL31, IL4, IL5, IL6, IL9
